Paper: PMC6642569
Source: Rummagene, which extracts columns of genes from supplementary tables. Genes are given as human symbols even where the study used another organism, and not in the table's order.

Column: 12931_2019_1097_MOESM1_ESM.docx-0-Supplementary_Table_1_List_of_SNPs_for_candidate_region_analysis_1
Caption: weighted PRS was positively associated with the annual change in %LAA-950 (β (SE) =0.0025 (0.00**1**)  Table S1. List of SNPs for candidate region analysis. Table S2. SNPs associated with annual change in emphysema at the suggestive significance (P < 1E-05) in Meta-analysis of all subjects. Table S3. SNPs associated with annual change in emphysema at the suggestive significance (P < 1E-05) in Meta-analysis of Whites. Table S4. Association of DSP variant, rs2076295, with annual change in emphysema stratified by COPD status and presence of emphysema in European ancestry (Transformed measure). Table S5. Association of DSP variant, rs2076295, with annual change in emphysema stratified by COPD status and presence of emphysema in European ancestry (Untransformed measure). Table S6. Association of lung function polygenic risk score with baseline emphysema and annual change in emphysema (Untransformed measure). Figure S1. Manhattan plots and quantile-quantile (Q-Q) plots of association results for annual change in emphysema. Figure S2. Forest plot of DSP variant association in European ancestry (Transformed measure). Figure S3. Forest plot of DSP variant association in European ancestry (Untransformed measure). (DOCX 718 kb)
Genes (291): AAGAB, ABHD12, ADAM19, ADAMTS19, ADAMTSL3, ADCY5, ADGRG6, ADRB2, AEBP2, AFAP1, AFAP1L1, AGER, AGMO, ALX1, AMZ1, ANKFN1, AP3B1, ARHGEF17, ARL15, ARMC2, ASAP2, ASB1, ASIC4, ASPSCR1, ASTN2, ATAD2B, ATAD5, ATP2A3, BCAS3, BCHE, BICD1, BMAL1, BMF, BMP2, BMP4, BMP6, BMP8A, BOK, BTC, C1GALT1, C1orf54, C1orf87, CABLES1, CACNA2D3, CAMK2G, CARD9, CCDC69, CCDC91, CCND2, CCNT2, CDC123, CDC5L, CENPW, CEP72, CFDP1, CHAC1, CHRM3, CHRNA3, CIB4, CITED2, CLDN7, COL15A1, COL8A1, COPS2, CRADD, CSF2, CYP2A6, DCBLD2, DCC, DDX1, DDX5, DEFB136, DENND2D, DHDDS, DLC1, DMBT1, DMWD, DOCK9, DSP, DST, DTWD1, DUSP10, EEFSEC, EFCAB5, EFEMP1, ELAVL2, EML3, EML4, ERCC6L2, EYA2, FAF1, FAM13A, FAM227B, FBXL20, FGD6, FGF10, FGF18, FKBP4, FLRT2, FOXF1, FOXP1, FRAS1, FTO, GALNT12, GATA6, GDF5, GLIS2, GLIS3, GRIN2A, HAUS4, HHIP, HLX, HMCN1, HMGA1, HMGA2, HOXA3, HRH4, HSD17B12, HSF1, HSPA4, HTR4, ID4, IER3, IER5L, IFT38, IGF1, IGF2BP2, IGFBP3, IGFBP5, IL33R, INTS12, ITGA1, ITGAV, ITGB8, IVD, JAG1, JAZF1, JCAD, JMJD1C, KCNE2, KCNJ2, KCNK2, KCNQ5, KCNRG, KCNS3, KDR, KIAA2012, KIF3B, KLHL1, KRTCAP2, LLGL2, LMOD1, LRMDA, LRP1, LTBP4, LY86, LYPLAL1, MAB21L4, MCL1, MCM7, MECOM, MED13L, MEOX2, MET, MFAP2, MFHAS1, MGA, MICAL3, MMP15, MMP3, MN1, MRPS6, MSRB3, MTCL1, MTHFSD, MYO16, MYPN, NCOR1, NDFIP2, NEXN, NFIA, NNT, NPNT, NR4A2, NR5A2, OSBPL6, PABPC4, PARD3, PDZRN3, PHF13, PID1, PIK3C2B, PITPNM3, PKDCC, PLCL1, PPP1R3B, PPP6R2, PRDM11, PRL, PRSS23, PTCH1, PTPRC, QSOX2, QTRT1, RALGPS2, RARB, RASEF, RASGEF1C, RASSF3, RBBP8, RBMS1, RBMS3, RDH14, REC114, RFX6, RIN3, RIOK3, RNF32, RPAP1, RPL23, RPUSD4, RREB1, RSRC1, RUNX2, SCARF2, SEMA3D, SERP2, SERPINA1, SFTPD, SH2B1, SH3GL2, SH3GL3, SKAP1, SKAP2, SLC14A2, SLC1A2, SLC2A12, SLC2A4RG, SLC30A10, SLMAP, SMARCA2, SMIM2, SMURF2, SNRPF, SOX9, SPAG17, SPATA9, SPATS2L, SPMIP8, SPPL2C, SRFBP1, SSH2, STN1, SUCLG2, SULF1, SUOX, SYN3, TARS1, TBX3, TBX5, TCF4, TEKT5, TENT4B, TESK2, TET2, TGFB2, TGFBR3, THRA, THSD4, TNFSF12, TNPO1, TNS1, TRIP11, TSHZ3, TWIST2, USP3, VAPA, VGLL4, VRTN, VTA1, WNT4, WNT7A, WWOX, WWP2, ZBTB38, ZEB2, ZFP82, ZKSCAN1, ZNF462, ZNF503, ZSCAN31

Column: 12931_2019_1097_MOESM1_ESM.docx-1-Supplementary_Table_2_SNPs_associated_with_annual_change_in_emphysema_at_the_suggestive_significance_P_1e-05_in_Meta-analysis_of_all_subjects
Genes (34): ALDH1B1, BRINP1, CBFA2T3, CREB5, FAM135B, FRK, GNAI1, IFTAP, IGSF9B, KLK15, LRRC4C, MCC, MDGA2, MYT1L, NDUFA10, NSD2, NXN, OR2Y1, PLXNA2, PMCH, PTPRD, RBMS3, RIMBP2, RNF150, RTL1, SCEL, SP8, TIAM1, TSHZ2, TXNRD1, WEE1, WWC1, ZHX2, ZNF770

Column: 12931_2019_1097_MOESM1_ESM.docx-2-Supplementary_Table_3_SNPs_associated_with_annual_change_in_emphysema_at_the_suggestive_significance_P_1e-05_in_Meta-analysis_of_Whites
Genes (37): ADAMTSL1, BRINP1, CATSPER4, CCDC18, CENPC, CNKSR1, COXFA4, DCAF6, DR1, FAM135B, FNBP1L, FRK, GZMB, IFT74, KSR2, LIMCH1, LOXL4, LRIG2, LY96, MSI2, NECTIN2, NXPH2, PDIK1L, PLXNA2, PTPRK, RAB3A, RNF144B, RTL1, SEC16B, SGCD, SNCA, TENM3, TSHZ2, VSTM2A, WWC1, ZNF600, ZNF839
